Paper: PMC9124822
Source: Rummagene, which extracts columns of genes from supplementary tables. Genes are given as human symbols even where the study used another organism, and not in the table's order.

Column: fnagi-14-847374.nxml--Target_genes
Caption: closely associated with hypoxia-induced HCC pathogenesis by modulating HCC cell angiogenesis, viability and metastasis (**Table 4**)  H/I-induced changes in miRNAs in H/I-insensitive organs with defined target genesVMP1TGFBR2CRYABSTINGRnd3CAPN1MARCKSIRAK1, TRAF6, TLR4CaMKIIαIRF9SOCS-1HIF1AIL6TRAF6STAT3
Genes (12): CAPN1 CRYAB HIF1A IL6 IRF9 MARCKS SOCS1 STAT3 STING1 TGFBR2 TRAF6 VMP1
